Paper: PMC7271716
Gene lists read by software from the paper's tables and supplementary files (Rummagene). Names were converted to human gene symbols, whatever the organism studied; row order is not kept.

Column: nihms-1594241.nxml--Gene
Caption: included the BAG domain and is likely to have a loss-of-function effect (Figure 2A, **Table 3**)  Structural variants identified in panel genes and in the extended gene setBAG3TRDNCTNNA3FRMD3HPS3DSC2SCN1BXIRP2AK1
Genes (9): AK1, BAG3, CTNNA3, DSC2, FRMD3, HPS3, SCN1B, TRDN, XIRP2
